Paper: PMC12436135
Gene lists read by software from the paper's tables and supplementary files (Rummagene). Names were converted to human gene symbols, whatever the organism studied; row order is not kept.

Column: fonc-15-1626478.nxml-Table_2-Gene
Genes (8): CARD11 FGFR3 IRS2 RAD51B PDGFRA PMS2 ATRX TP53
